Paper: PMC6299887
Gene lists read by software from the paper's tables and supplementary files (Rummagene). Names were converted to human gene symbols, whatever the organism studied; row order is not kept.

Column: main.nxml--Isolate_No; main.nxml--Unnamed_0
Caption: was calculated using the RAPD data and it showed the interrelatedness among Fusarium isolates (**Table 2**)  Similarity matrix using Jaccard’s coefficient based on RAPD data for Fusarium isolatesF1F2F3F4F5F6F7F8
Genes (6): F7 F8 F2 ATP5PF F3 F5
